Gene lists read by software from the paper's tables and supplementary files (Rummagene). Names were converted to human gene symbols, whatever the organism studied; row order is not kept.

Genes (9): SIRT5, SIRT3, ISL1, SIRT6, SIRT4, SIRT2, SIRT7, SIRT1, GAPDH
Column: main.nxml--Alias
Caption: (Kapa Biosystems, Inc, Wilmington, MA). The sequences of the primers used are listed in **Table 1**  Primers Used to Amplify Target Gene Expressions for Quantitative PCR18SGAPDHSIRT1SIRT2SIRT3SIRT4SIRT5SIRT6SIRT7Math1Ngn3NeuroDFoxa1Foxa2ISL1Pax6

Paper: PMC10685171
